Source: Rummagene, which extracts columns of genes from supplementary tables. Genes are given as human symbols even where the study used another organism, and not in the table's order.

Genes (10): C7 C5 SUPT20H C2 C12orf57 C4A C9 PLAC8 C3 C6
Column: mmc3.xlsx-Claim_Evidence_Map-claim_id

Paper: PMC13718832
